Source: Rummagene, which extracts columns of genes from supplementary tables. Genes are given as human symbols even where the study used another organism, and not in the table's order.

Genes (10): CYP1A2, CYP2B6, CYP2C8, CYP2C9, CYP2E1, CYP2J2, CYP3A4, CYP4A11, CYP4A22, PTGS2
Column: Table2.xlsx-string_interactions_short-2_tsv-name; Table2.xlsx-string_interactions_short-2_tsv-shared_name
Caption: Click here for additional data file

Genes (62): ALOX12, ALOX15, ALOX15B, ALOX5, CASP1, CYP19A1, CYP1A1, CYP1A2, CYP1B1, CYP2A13, CYP2A6, CYP2A7, CYP2B6, CYP2C18, CYP2C8, CYP2C9, CYP2D6, CYP2E1, CYP2F1, CYP2J2, CYP2S1, CYP3A4, CYP3A43, CYP3A5, CYP3A7, CYP4A11, CYP4A22, CYP4B1, CYP4F11, CYP4F12, CYP4F8, CYP4X1, GSDMD, HSD11B1, HSD11B2, IL18, IL18RAP, IL1B, IL1R2, IL1RAP, MEFV, NEK7, NLRP3, PLA2G10, PLA2G12A, PLA2G12B, PLA2G1B, PLA2G2A, PLA2G2D, PLA2G2E, PLA2G2F, PLA2G3, PLA2G4A, PLA2G4C, PLA2G4D, PLA2G4E, PLA2G4F, PLA2G5, PLA2G6, PTGS1, PTGS2, PYCARD
Column: Table1.xlsx-string_interactions_short-2_tsv-name; Table1.xlsx-string_interactions_short-2_tsv-shared_name
Caption: Click here for additional data file

Paper: PMC9512057
